Paper: PMC3843544
Gene lists read by software from the paper's tables and supplementary files (Rummagene). Names were converted to human gene symbols, whatever the organism studied; row order is not kept.

Column: 1752-0509-7-122-S1.pdf-1-Hub_TF
Caption: We collected and curated **1**  Additional file 1: Table S1Is provided as the ratio of overlap genes and original genes after bootstrappings; Table S2 is the hub TFs and miRNAs of lung cancer synergistic regulatory network; Table S3 is the hub miRNAs and TFs of subnetwork Ito X; Table S4 is the count of motif types (subnetworks) miRNAs or TFs belong to; Table S5 shows specific functions of miRNA-TF regulatory subnetwork Ito X; Table S6 indicates target genes (E2F1 and RB1) predictive results of the miR-17 family; Table S7 is provided as differential expression analysis of the miR-17 family and RB1 by SAM; Table S8 is a list of miRNA-target relation predictive algorithms and databases used in our work  Click here for file
Genes (11): MYC, TP53, E2F1, TFAP2A, SP1, JUN, HIF1A, STAT1, ESR1, E2F4, E2F3

Column: 1752-0509-7-122-S1.pdf-44-TF
Genes (39): E2F1, XRCC5, PPARG, TP53, MAFG, TFAP2A, POU2F1, MYB, STAT5A, HNF4A, HIF1A, NFKB1, MYC, ESR1, BRCA1, JUNB, SPI1, RELA, NFE2L2, STAT1, MYBL2, LEF1, WT1, EGR1, SOX2, ARNT, PPARA, NR3C1, SP1, E2F3, PGR, E2F4, FLI1, AHR, JUN, CEBPA, SMAD7, ETS1, ETS2

Column: 1752-0509-7-122-S1.pdf-44-TF_1
Genes (39): HSF2, NFE2L1, STAT3, EP300, ZEB1, NR2E1, HNF4G, PAX5, NFYA, NR2F2, TLX1, HSF1, TP53BP1, SREBF1, BACH1, NFYB, FOSL1, NFYC, CREB1, ATF2, CEBPB, RPA1, SP3, XRCC6, JUND, STAT5B, FOS, HNF1A, ESR2, NFIC, FOXO3, FUBP1, RARB, HMGA1, BRCA2, TOPORS, MEF2A, POU5F1, NR2F1

Column: 1752-0509-7-122-S1.pdf-44-TF_2
Genes (37): TFAP2B, NFIA, GABPA, HOXA7, HOXA10, USF1, PITX3, ZEB2, SMAD4, SNAI2, ZNF195, ERG, GATA4, HOXA5, ATF1, CEBPD, PEG10, AR, PPARD, MBD2, HLF, RARG, HOXD9, ATF3, USF2, SCRT1, OTX1, HIF1A, MZF1, PHOX2A, VDR, NR1I2, ETV4, ZBTB14, MTF1, RARA, SP2

Column: 1752-0509-7-122-S1.pdf-44-TF_3
Genes (33): TBPL1, NR5A2, NFAT5, MXD1, NFATC2, KLF16, THRA, PAX3, PBX2, ETV5, RUNX2, PAX8, NAT10, DLX3, NEUROD1, HOXC11, THRB, CBFB, PKNOX1, TFDP1, ZNF76, CTNNBL1, GATA6, NFKB2, TFCP2, SF1, EGR4, LHX2, ZNF143, SMAD2, ATF4, IL17RD, KRT3

Column: 1752-0509-7-122.pdf-3-Gene
Genes (20): ETS2, MAFG, ACSL4, ARNT, RAPH1, NTRK2, ESR1, CLCN5, FUBP1, NSD2, ACVR2B, ETS1, FOXP1, SMAD7, PPARA, E2F3, AHR, ABHD2, IGF1R, PLAG1
